Paper: PMC10648112
Gene lists read by software from the paper's tables and supplementary files (Rummagene). Names were converted to human gene symbols, whatever the organism studied; row order is not kept.

Column: ijms-24-15779.nxml--Gene
Caption: in the clinical samples, 20 were selected for confirmation by digital PCR genotyping (dPCR, **Table 5**)  VAFs by EPR, Tempus xF, and digital PCR. Tempus xF uses 0.3% VAF as cutoff. In red, variants with discrepant results by Tempus xF, PGDx EPR and dPCR. G, variant in EPR unfiltered vcf file but filtered as germline by the software; Φ, variant in EPR unfiltered vcf file but filtered by the software and no reason was provided in the “Filter” column of vcf fileALKAPCBRAFEGFRKRASPIK3CATP53
Genes (7): EGFR ALK KRAS PIK3CA BRAF TP53 APC
